Paper: PMC9279897
Gene lists read by software from the paper's tables and supplementary files (Rummagene). Names were converted to human gene symbols, whatever the organism studied; row order is not kept.

Column: DataSheet1.xlsx-Sheet1-Unnamed_0
Caption: Click here for additional data file
Genes (6): BAK1 BAX CTSD FADD HSPA8 MAPK8IP1

Column: DataSheet1.xlsx-Sheet1-Unnamed_1
Caption: Click here for additional data file
Genes (25): BAG3 BAK1 BAX BCL2L1 BID CAPNS1 CCR2 CDKN1A CTSD ERBB2 FADD GAPDH HSP90AB1 HSPA5 HSPA8 LAMP1 MAP1LC3A MAPK3 MAPK8IP1 MTOR P4HB PINK1 RGS19 SQSTM1 STK11
